Paper: PMC2711080
Gene lists read by software from the paper's tables and supplementary files (Rummagene). Names were converted to human gene symbols, whatever the organism studied; row order is not kept.

Column: 1471-2105-10-186-S14.xls-probes_v2_downregulated_in_v1_T-Unnamed_1
Caption: and also had low signal values for both T cell sub-groups (see Additional file **14**)  Additional file 14Differentially expressed genes Treg. Differentially expressed genes (FC > 1.75, p-value < 0.05, diff > 100) between Treg and non-Treg samples on I-huBC-V1 and corresponding values for these genes on I-huBC-V2  Click here for file
Genes (217): ACTA2, ACTB, ACTG1, ACTN1, ADAM19, ADAM8, ADCY3, AIF1, ALDOA, ANK3, ANKRD55, ANTKMT, ANTXR2, ANXA2, ANXA5, APBB1IP, AQP3, ARHGAP25, ATP2B1, B4GALT3, BATF, BCAS1, BFSP2, BHLHE40, BIRC3, C1orf162, CALHM2, CAPN2, CBX7, CCDC167, CCL5, CCR5, CCR6, CCR7, CD40LG, CD58, CD74, CD99, CDC20, CENPM, CERK, CERS6, CHI3L2, CHST7, CLDND1, CLIC1, CNPPD1, CNTNAP1, CORO7, COX8A, CPNE2, CTLA4, CTSA, CYBA, DENND5A, DNPH1, DPYSL2, DUSP10, DUSP4, E2F2, EIF4EBP2, EMP3, EOMES, EPHX2, EPSTI1, EVA1B, EZR, F5, FAM110A, FAM53B, FANK1, FLOT1, FOXP3, FUT7, GALM, GAPDH, GBP5, GDPD5, GLB1, GLIPR2, GNLY, GPR160, GPR68, GSTK1, GZMA, GZMH, GZMK, HACD1, HEBP2, HERC5, HERPUD1, HLA-A, HLA-DMA, HLA-DMB, HLA-DPA1, HLA-DQB1, HLA-DRA, HLA-DRB1, HLA-DRB3, HLA-DRB4, HOXB2, HSPA1A, ICAM3, ID2, ID3, IL10RA, IL2RB, IL32, IL4R, IL7R, IQGAP2, ISG15, ITGB1, JAKMIP1, JPT1, KCNN4, KDM5D, KLF13, KRT72, LGALS1, LGALS3, LMNA, LRIG1, LRRN3, LSP1, LY6E, MAN1C1, MCL1, MED15, MGST2, MT2A, MYO1F, NCF4, NDRG1, NELL2, NINJ2, NONO, NPC1, NT5C, OGDH, OPTN, OXNAD1, P4HB, PALM2AKAP2, PAM, PARP12, PCLAF, PCSK5, PIEZO1, PLAC8, PLP2, PLXDC1, PPP1CA, PPP1R18, PPP1R2C, PRDM1, PRDX1, PRNP, PTTG1, PTTG2, RAB37, RBX1, RCSD1, RFTN1, RGS1, RHOG, RNF144A, RNF214, RNPEPL1, RPS27L, RTKN2, S100A4, SATB1, SEC11C, SELP, SELPLG, SEMA3G, SGSH, SHMT2, SKAP2, SLC1A5, SLC40A1, SLC4A7, SLFN5, STAM, SVBP, SYT11, TAGLN2, TAP1, TARP, TBC1D4, TBCB, TBK1, TFRC, THEMIS, TK1, TLE5, TM9SF2, TMEM120A, TMEM71, TMT1A, TNFRSF1B, TNFRSF4, TNIP1, TP53INP1, TRAF1, TRIB1, TRIB2, TRIM69, TUBB4B, TULP4, TXN, TXNDC17, UBL3, UTS2, VIPR1, YWHAH

Column: 1471-2105-10-186-S13.xls-probes_v2_upregulated_in_v1-Unnamed_1
Caption: samples for I-huBC-V1 and determined the corresponding signal values on I-huBC-V2 (see Additional file **13**)  Additional file 13Differentially expressed genes whole blood. Differentially expressed genes (FC > 1.75, p-value < 0.05, diff > 100) between Scleroderma and Bacteremia samples on I-huBC-V1 and corresponding values for these genes on I-huBC-V2  Click here for file
Genes (63): AHSP, C12orf57, CAMP, COX6C, COX7B, COX7C, COXFA4, DEFA3, DEFA4, EEF1A1, FOLR3, GZMA, GZMK, HAUS2, HERC5, HES4, HINT1, HLA-DRB1, HLA-DRB5, IFI27, IFI44L, IFIT1, IFIT2, IFIT3, IFITM2, IL18, IL1RN, ISG15, KLRB1, LCN2, LY96, MS4A3, MX1, NFATC3, OAS3, OASL, PARP10, PFDN5, RAP1GAP, RNASE3, RPL11, RPL23, RPL26, RPL27, RPL30, RPL35A, RPL39, RPL41, RPL9, RPS10, RPS17, RPS27L, RPS7, RSAD2, RSL24D1, S100A8, SCIN, SNRPD2, TADA3, TIMM8B, TOMM7, TPPP3, TPT1
